Paper: PMC11910791
Source: Rummagene, which extracts columns of genes from supplementary tables. Genes are given as human symbols even where the study used another organism, and not in the table's order.

Column: mmc2.docx-4-genes
Genes (70): HEXA RELN SLC6A1 CPAMD8 ATAD3A CRYBB2 LHCGR ARID1B ATP1A3 WNT10A PHF8 WDR62 CHD3 ZBTB20 BMP4 ECHS1 VAC14 ZMYM2 HK1 HACE1 ADCY5 TBX1 IFIH1 SMARCC1 DPYSL5 POU4F1 HNRNPK SLC25A3 SCN2A NRXN1 EBF3 FGF14 KAT6B PQBP1 TSC1 GNPNAT1 NF1 USP9X FOXP1 RPL5 NUP188 FBXO11 PIGN ITPR2 ASPM MAF KMT2D ARL6IP1 JAK2 SPG7 SASS6 POLR3A HYCC1 GATA6 RAC1 UFM1 CIROP PKD1 PKD2 PHOX2B PCYT2 GNB1 TMEM163 KIF1A DYRK1A VPS13D IKBKG TBX15 CHKB CASK

Column: mmc2.docx-7-Gene_with_SNVs_Indels
Genes (40): PIK3R1 TP53 PTEN TERT RB1 KRAS CIC CTNNB1 BCOR ARID1A PIK3CA NOTCH2 CSMD3 IDH1 APC KMT2D EGFR NRAS ALK GNAS NF2 SETD2 PBRM1 ATM BRCA2 FAT4 H3-3A CREBBP NF1 KMT2C SF3B1 ATRX BRAF TET2 FAT3 SMARCA4 NOTCH1 CDKN2A LRP1B BAP1

Column: mmc2.docx-8-Gene_with_CNVs_amplifications_deletions
Genes (41): MYCN RPL10 ZRSR2 MDM2 CDKN2B GATA1 CCNE1 MED12 ATRX PTEN TERT BCOR MAP2K4 RBM10 STK11 SMC1A DDX3X EGFR KRAS KIT KDM5C NSD3 STAG2 PHF6 FHIT CDK4 PTPRD AMER1 MLLT3 MTAP CCND1 ZMYM3 KDM6A PDGFRA CDKN2A ATP2B3 RB1 TP53 UBR5 FGFR1 MYC
